Paper: PMC11101681 (part 25 of 25)
Source: Rummagene, which extracts columns of genes from supplementary tables. Genes are given as human symbols even where the study used another organism, and not in the table's order.

Column: mmc17.xlsx-SAINT_NT_RPA4_vs_HEK293-PreyGene; mmc17.xlsx-SAINT_RPA4_NT_Results_interact-PreyGene
Genes (734): EEF1B2 TPI1 RBM39 ZC3H14 SYNCRIP GPRIN3 SRP54 BRCA1 SF1 SMU1 HBS1L APEX1 DHX29 MTHFD1 KARS1 CDK1 SUMO1 SNRPA RPS8 DRG1 PTBP1 ABCE1 ZC3HAV1 TCERG1 CKAP5 MRE11 IPO9 PSMB1 GTF2I YTHDF2 MTOR USP54 FHL1 ZNF536 HDLBP RPL31 TOP1 CCT4 PDLIM1 CAND1 RPL22 SCAF11 RBM14 GNPDA1 AP3D1 PSAT1 MDN1 GPATCH4 EBP PITPNB SLC16A1 VDAC3 RPS3 PHB1 SPTAN1 VAPA SPDL1 WBP11 TJP1 ACOT7 FANCI SUPT16H RPL9 MB21D2 COX4I1 CACYBP ARF4 RPLP0 VPS51 TSHZ3 TALDO1 LDHA ESYT1 TARS2 NFRKB DCP1B PARD3 ECI1 CDC42 MAGT1 STAU1 HLCS PFN1 CDK13 VIM HSPD1 TLN1 DDX21 PSMA7 RPL3 RUVBL1 RPS27 PABPC1 CHORDC1 PRPF8 YWHAB STMN1 ANXA2 TENT4B HSPA4L TAF9B SAFB2 NDUFB6 SERBP1 DYNC1H1 MCM10 LDHB NOP2 UBN2 SNRPD3 PPP6R1 ADNP ANKHD1 EMSY ZC3H18 LYZ HNRNPU HSP90B1 SART1 MDH2 DPYSL5 POLR2H LARP7 OLA1 PGD PRC1 FLNA RBM27 KHDRBS1 EBNA1BP2 RPS16 RAF1 RARS1 RAPGEF6 TAF9 RPL32 TMX1 SUPT20H NASP MSN TAGLN2 YWHAE EMD AGAP3 SF3B2 EIF3C SNRPE FEN1 TP53BP2 COPZ1 COX6C PAICS BLVRA RANGAP1 LIMD1 NOP58 TRIP11 RBM25 MAP1B ATP1A1 CYB5R3 CLMN DSP RAB1B MYH9 ATG2B DNAJB1 TXNL1 RAB5C TBCB ZNF592 UBA1 GPATCH1 IGF2BP3 SKA3 NMT1 RPL12 NUP214 NACA SPTBN1 RPL35A IFT74 RPS25 FSIP2 CCT3 PPIL1 LRPPRC PRMT1 SDE2 IRS4 RPL11 EIF4G3 XRN2 BCAP31 RPRD2 TRIM28 MACROH2A1 EIF3D YWHAZ TPX2 RBM10 SCRIB DPYSL2 MCM7 HAUS6 HNRNPR RPL13A MCM3 NOL8 KNOP1 STAU2 TOP2A CCAR2 HNRNPH1 XPO1 CLTC HNRNPM IFIT5 CBX1 SLX4 GPKOW SQSTM1 MCM4 PDCD6 PSMD4 PPIB AKAP1 PSMA4 ALDH7A1 AASDHPPT UBAP2 CCDC22 RPL18A DYNLL1 VDAC1 HNRNPF AHCY EIF4A1 HNRNPA3 ACTR2 SF3B1 ACLY IPO7 ISOC1 PRDX3 EIF4G2 IFT46 IPO5 TIMM50 KHSRP POLR2B CEP97 HSPA4 ERBIN H4C1 IGF2BP2 RPL4 SERPINA1 AHNAK CDR2 PC REEP5 RPS15A CNOT1 MATR3 RPS29 PKM ABCF1 CD2BP2 NEDD1 DNM2 HSP90AA1 CTPS1 NSFL1C RAB6A RPL19 SND1 EEF1A1 PRDX6 PHGDH NUFIP2 MAT2A CHMP4B CNN3 RBSN ARF3 NUP205 SUGP2 HSP90AB1 CPNE3 SLC25A21 ILKAP POLI HACD3 C2CD2L AP3S1 SF3A3 SMCHD1 ARFGAP2 PPP1CC EIF5A RPL35 SNW1 H1-2 TARDBP PRRC2C MND1 EIF4ENIF1 PARP1 CHAMP1 ABI1 TP53 MAPRE2 HNRNPA0 RHOA RPS4X PSMA6 RUVBL2 GAPDH SEC63 SF3B6 SRBD1 SLC25A6 DVL1 THRAP3 CWF19L2 RANBP2 WDR70 PAK2 LBR DPP3 IK ILF2 YWHAQ PRKAR2A HNRNPA1 APC SUPT5H SNRPD1 SF3B3 U2AF2 RPS10 SAFB RPS23 RPL21 WARS1 BSG WDR62 CCT6A DVL2 SFXN1 BICD2 CCT7 MAP7D3 G3BP1 SLC25A11 PA2G4 CHERP ATP5PB ZNF507 TRAP1 RPL28 TRRAP GPN1 RPS2 DVL3 RAC1 HNRNPL JUP H1-4 EIF4G1 SLC25A3 SSR4 CBR1 EIF4A3 SEC16A EEF1G MSH6 ARFGAP1 EIF3G VARS1 HPRT1 PSMA3 MED1 HSPA1A SNRPC CCT8 PFAS DCD YARS1 SLC25A5 RAB3GAP2 ZMPSTE24 TNRC6A RANBP1 PIGS EIF3K PFKP ERCC5 AFDN PRCC ZNF605 NARS1 SYAP1 NAP1L1 PSPC1 CD2AP YEATS2 LRRC59 RBBP4 PRMT7 SF3A1 RICTOR UBFD1 GOT1 RPL24 NUDT21 BLMH LIN54 SEC61B RPA1 SFPQ ZNF644 TBC1D15 SETD1A BCR EIF3H TMPO AHCTF1 CYFIP1 RBM4 AIMP2 ACACA MYH10 RBM17 CHEK2 BAZ1A ARPC3 H2AZ2 LIMA1 SNX9 NAA15 RPS24 GNAS CENPC KPRP EIF2S3 ARNT PNP SMAP1 FXR2 HAT1 GOT2 RPS5 RPN1 TAB2 KAT6A EPB41L2 ENO1 GCN1 FBL HDAC2 MAPRE1 GSK3A LAS1L AAR2 CMBL BLTP3A UTRN LCP1 EDC4 GANAB HNRNPC RPL17 RPL5 USP11 RAB14 SURF4 PGK1 EEF1E1 PHB2 ACTN4 MYH14 PRDX2 ZNF587B XRCC6 DDX6 BLM STUB1 PPP4R3A NCAPH RIF1 PRDX1 RSL1D1 ASNS NONO PSMC2 CUL1 CROCC STRN SENP5 NHSL2 FASN AGTPBP1 RPL18 BTF3 GLO1 PFDN2 SLC25A1 DARS1 MMUT L3MBTL3 RPS6 SNX2 WAPL ATXN2L JPT1 SH3GL1 TMOD3 DDX17 GNA13 ATP5MK ALDOC PSMB3 PTPN23 EIF3F EPHA2 ANXA5 VAT1 RPL8 SFN POLD3 EMC1 DDHD1 EIF3L SALL2 PSMB5 CCT5 CAPZA2 BCLAF1 RACK1 IPO8 SERPINA3 NOP56 ILF3 RPS19 RPL14 DDOST RPL13 LUC7L3 MCCC1 FDPS RPL30 CKB PRMT5 KIAA0319L DDX5 SEC24C WRNIP1 ATP5F1A PSMD8 RPS18 ATP2A2 PGAM1 BLTP1 HNRNPK PIAS2 HSPA8 AARS1 RPA4 ESF1 KNL1 NAE1 RPL23A NUP50 PREX1 SNRPB XRCC5 RBMX MYBBP1A ALDOA TUBB SSB CSE1L TMEM63A CNOT2 GEMIN5 PSMD3 RBBP7 ADSS2 HNRNPD RPS20 ECH1 UBE2M GPI STRN3 TCOF1 DHX9 DBNL HNRNPA2B1 BIRC6 CLIC1 FBLL1 SLTM CAP1 PPP2CA SHMT2 TOMM20 ATP5MG RAN KMT2D AKR1A1 GART PRKDC STIP1 PPARD PSMD6 MSH3 TARS1 DCP1A ERMP1 PDCD5 GOLT1B MAP2K2 ATP5F1E EXOC8 RPL34 RPL15 RPL29 CORO1C EIF3A DDX39B EPRS1 MDH1 TCP1 VCP RPL36 UBE2N PPIA RCC2 CEP170 OBI1 TKT RPL27A ATIC SNRNP200 TOX4 EPS15 FXR1 PSMB2 FUBP3 ZNF598 NUDC KIAA1671 RAB7A NCOR1 AMBP LARP1 CCT2 ZC3H4 SUGT1 ATP1B3 RPS9 RPL10A RPL37A NPM1 ATP2B1 KIF11 RPL27 APBB1 TJP2 MKI67 DCXR AACS CISD2 NSUN4 RPS13 NAT10 PRRC2A IGF2BP1 TUFM GNA11 CSDE1 DAD1 NEK9 TNPO1 RPS11 PRPS1 VDAC2 RPL7 PALLD CLINT1 RPL6 DHX15 MARK2 RPSA CTTN PPP1CA PCNP DDX42 GTF3C5 U2SURP TPD52L2 TNXB SYNGAP1 MIF ADAR ZNF207 RIPOR2 IARS1 STRN4 PSME3 VAPB SMC2 EEF2 PCBP1 HCFC1 GDI2 SEC22B PCCA SPART ELAVL1 CGN ERCC6L RPS15 ATRX NUP153 SAR1A TTC1 BCCIP TXNRD1 RPL26 NUCLEOLIN GATAD2B

Column: mmc17.xlsx-SAINT_NT_Analysis_RPA4_vs_GFP-Prey
Genes (740): TP53 SPDL1 A2M HNRNPD USP11 SF3A1 PCNP DCP1A DVL2 AP3S1 PDCD5 DARS1 RBM14 ZNF207 VIM CDC73 EIF4G2 PTPMT1 CD2BP2 ZC3H18 HDLBP RANGAP1 RBBP6 EMD NNT NFRKB PSMD4 RBBP7 FUBP3 ERCC6L GPI CCDC22 SH3GL1 PPP2CA SLC25A1 RPL35A RPL21 TRIP11 SMAP1 NOP2 TPI1 STARD9 JPT1 LIN54 ERCC5 ATP1A1 HSPD1 RBM4 SNX5 TKT SPTAN1 RPS6 VDAC2 BCLAF1 RPA4 GTF2I XRCC6 AKAP1 SPART FLII RRM2 RPS11 PPP1CC HNRNPL MAP2K2 SQSTM1 DYNLL1 STUB1 STRN CCT8 CSE1L PRRC2A DPP3 MTHFD1 MAGT1 CCDC43 RRP1B GNA13 RPL17 SLC25A3 RARS1 ATG2B RPL15 TCOF1 PTBP1 CLMN WAPL RPL9 RAB1B PFKL RAN PDCD6 TOMM20 CEP170 RPL18A XPO1 RUVBL2 TMEM63A ANKRD26 PSAT1 STK11IP ATP5MK APEX1 DRG1 ESF1 RAB7A PFKFB2 DVL1 RBM27 FXR2 DPYSL5 MRE11 CHORDC1 WARS1 H1-4 ALDH7A1 TLN1 EIF4A1 RNF213 DHX29 IK MYH9 CEP97 RPL36 ZNF598 DDOST LARP1 PSMD3 TOX4 SF3A3 NBEAL1 RPL26 GPATCH1 VDAC1 HNRNPR BLTP3A SYAP1 GOT1 PPIA TARS1 GART TAGLN2 EMC1 KNOP1 GNPDA1 TRIM28 DDX39B ATP5MG CFAP36 RPL14 KIF11 NASP HPRT1 RPS16 DDX6 PFDN2 MSN NCAPH NSUN4 SNRPA L3MBTL3 DYNC1H1 ALMS1 KIAA0319L B2M ACOT7 GPKOW IPO5 ESYT1 HACD3 PRKDC ARFGAP1 TNRC6B CNOT1 KHDRBS1 COX4I1 HSPA9 YWHAE VAPB CRACD IPO8 PGAM1 ANXA5 RAB2A SSB RPL22 RPS2 ERMP1 PDLIM1 IPO7 DHX9 ARPC3 ATP5PB ILF2 RSL1D1 SNRPD1 NOP56 VCP RPL27 PSMD8 PNP RPL18 CNOT2 PPIL1 PRDX6 ILKAP MB21D2 RPS5 TPD52L2 AKR1A1 CLTC CMBL WDR70 STAU2 RPL28 GANAB UBE2M RPS3A SLC25A5 CD2AP HSPA4L APBB1 EIF4ENIF1 SEC22B GCN1 SAR1A DDX21 EIF3F YWHAZ PHGDH DAD1 COG7 SFXN1 RPL34 PRRC2C BRCA1 REEP5 SF1 RAPGEF6 ARNT CLASP1 ASNS IFIT5 RPL7 SHROOM3 TP53BP2 RPS13 TMPO RPA1 GSK3A RANBP1 LUC7L3 SIRT2 RPS4X CNN3 KPLCE RPS3 CBR1 TMX1 ARFGAP2 AMBP FEN1 AP3D1 TUFM NAP1L1 TRAP1 CYFIP1 FASN HSP90AA1 ALDOA ZNF644 CORO1C MED1 COPZ1 RPS29 LRPPRC RPS18 RDX SMU1 H2AZ2 MAP3K7 UBE2N RPN1 FHL1 HSPA8 RTN4 APC EPHA2 KAT6A FLNA RANBP2 ACLY AHCY RPS19 KIAA1671 EIF2S3 MAP4 NMT1 CKAP5 EBNA1BP2 DBNL BLMH RAB6A SLC25A11 AARS1 HNRNPA3 EBP PAICS RCC2 SALL2 TXNL1 RAB5C RHOA CGN RPL31 RBM39 SNRPD3 RPL10A HSP90B1 SURF4 RBMX MACROH2A1 E2F8 ISOC1 CCT6A C2CD2L DSP PGK1 U2AF2 TNXB PSME3 NBAS SF3B1 ATP5F1A WRNIP1 IFT122 HAT1 CCT2 NCOR1 GATAD2B GEMIN5 RPLP0 LARP7 ATRX PSPC1 EIF2D DVL3 SNX2 THRAP3 RPL3 RACK1 PDE8A STIP1 IDH1 DDX5 SPTBN1 RPL11 NARS1 PSMA7 DHX15 CUL4A PRPS1 VPS51 RPS20 LDHA FXR1 SMC2 UBAP2 SNX9 EIF3G HCFC1 GOT2 RAB9A RPL6 SF3B3 PARD3 EDC4 PPP4R3A NUP214 HNRNPC GNA11 ATXN2L STRN3 SNW1 CUL1 TJP2 MAT2A NUFIP2 EIF3A MAP1B SAFB2 TIMM50 SFN HNRNPH1 DPYSL2 RPSA RPS27L SUPT16H ATP6V0A1 DNAH11 SYNCRIP SFPQ SUMO1 LCP1 PFN1 ADCY10 CKB LBR PRC1 HDAC2 EEF2 CAPZB DNAJB1 ADD1 ERBIN TCP1 IGF2BP3 KNL1 H4C1 RAC1 PRMT5 PITPNB BLTP3B NUP153 MCM3 MYO15A ARID1B CCT4 NOP58 SMC3 PSMA3 PSMB2 EIF3C SLC16A1 EEF1E1 NEDD1 PCBP1 LIMD1 SART3 NONO RPS9 TUBB LRG1 GSTT2B HNRNPA0 SENP5 EEF1A1 G3BP1 HNRNPU RPL12 PREX1 AHCTF1 LRSAM1 PRKAR2A ANKHD1 SNRPB ACACA SERPINA3 SNRPC KDM5C TNPO1 CLINT1 USP54 PRMT1 YWHAQ IPO9 GAPDH TBCB RPL27A SDE2 CTNNA1 BCCIP YEATS2 ELAVL1 CSDE1 BCR VARS1 NPM1 HNRNPK COX6C CAND1 SART1 GK LARS1 NEK9 HNRNPA2B1 RIF1 USP47 CHAMP1 HLCS RBM25 EMSY SLC25A21 ILF3 ACTN4 TNRC6A KIF21A PCCA BLM HSPA1A PHB1 CDR2 TOP2A TOP1 PALLD STAU1 MAGOHB PALB2 NUCLEOLIN WDR62 PSMD6 RPL13 MDH2 CAP1 LIMA1 PRMT7 BSG PRDX1 KIF5B CCT3 TAB2 AGAP3 G6PD SEC63 STRN4 NSFL1C GPN1 PFKP SLX4 PRCC CLIC1 GPATCH4 RPS27 TPX2 ACTR2 KPRP DDX42 HNRNPA1 ZC3H4 HNRNPM SERPINA1 C2CD5 PSMB5 AASDHPPT RPL8 STMN1 H1-2 MYH14 LDHB DDHD1 SUMO2 SSR4 RPS15A EPRS1 U2SURP MCM7 PAK2 GDI2 SHMT2 EIF3H ZC3H14 XRN2 HNRNPF ARF3 NUDC PIAS2 BIRC6 RPS23 ABCE1 MTOR SND1 BICD2 ENO1 ABCC5 CHERP YTHDF2 SAFB DNM2 SERBP1 HSP90AB1 RPL13A ANXA2 PRPF8 SEC61B UTRN LRRC59 RPS24 VDAC3 IGF2BP1 RPL4 HSPA4 SUGT1 SMCHD1 PHB2 EIF3D CHMP4B SF3B2 MATR3 CTPS1 CTTN PFAS RPL32 MND1 SRP54 ATP1B3 EPS15 YARS1 PSMB1 BCAP31 NUDT21 TAF9 TALDO1 NUP50 RPS25 IRS4 CDC42 RPL30 PKM SKA3 EEF1B2 RPS8 PLEC TBC1D15 PARP1 UBFD1 BAZ1A TBC1D4 SF3B6 GLO1 SYNE2 CYB5R3 TXNRD1 CCAR2 NAT10 PPIB RBM10 RPL23A GNAS CAPZA2 PEX5 DST MDH1 TTC1 IFT74 PSMC2 RPRD2 CPNE3 HGS CCT5 CCT7 MAPRE1 STAT1 RBSN PPP6R1 CACYBP MKI67 VAPA FBL RAB3GAP2 EIF3L RPL37A POLD3 RICTOR TAF9B OLA1 EEF1G KMT2A ZMPSTE24 ESD TENT4B MMUT EIF5A MYH10 JUP ADNP EIF4A3 MAP7D3 RPL5 ATP2A2 SLC25A6 UBN2 TTC28 PPP1CA SETD1A OBI1 NME1-NME2 TCERG1 DCP1B RPS10 EIF3K SETX RPL35 TSHZ3 PRDX3 MCCC1 KHSRP NACA RBBP4 PSMA4 RPL24 CDK1 FDPS RAB14 PC TBL3 CBX1 PFKM AHNAK SNRPE AGTPBP1 DENND5B SUGP2 ZNF592 IARS1 BTF3 EPS8 CHEK2 PTPN23 INA PRDX2 CDK13 RPL29 ADSS2 UBA1 PGD ADAR ZNF585B RPL19 PA2G4 RBM17 AIMP2 ATP5MF-PTCD1 MCM4 XRCC5 PIH1D1 LAS1L HAUS6 RUVBL1 RPL7A DCXR

Column: mmc17.xlsx-SAINT_NT_Analysis_RPA4_vs_GFP-PreyGene
Genes (739): AGTPBP1 CMBL FASN YWHAZ MAP7D3 NASP KIF21A SNRPB ZNF592 THRAP3 EIF4G2 CTNNA1 IK CLINT1 NUP50 CAND1 SNRPD3 LIN54 JPT1 SF3B1 DARS1 ZNF585B APEX1 NACA ANXA2 RPLP0 SF3A3 RBM25 DRG1 VDAC3 HSPA4L EIF5A GSK3A MKI67 PRMT7 RPL31 CTTN PSMA4 NUDT21 HNRNPM ALDOA FLNA RPS10 RPL36 MDH2 EIF3K ZMPSTE24 PRKAR2A GNA11 MAP4 NSUN4 CCDC22 ATRX RBBP4 PRC1 ERCC6L GNPDA1 MMUT UBN2 MSN PPP1CC UBAP2 DSP A2M DDX5 SYNCRIP MAP1B CD2AP CNN3 VPS51 G3BP1 CAPZA2 RAB14 RPS23 STAU2 RAB2A RBM27 PAICS GOT2 U2SURP HNRNPC SPTAN1 IFIT5 GATAD2B PARP1 GK PHGDH OBI1 SUMO2 NMT1 ABCC5 DDHD1 RPS8 EEF1E1 NBEAL1 SNRPA EEF1G ADAR YWHAQ STRN3 XRCC6 MDH1 RPA4 RPS27 EIF3F BCLAF1 TCP1 C2CD2L TAGLN2 AKR1A1 PHB1 CCT4 MND1 EPRS1 BCR SDE2 KIAA0319L SNX2 CLIC1 PFAS MYO15A RPS24 H4C1 RACK1 ERMP1 PDCD5 TMPO RBM10 AHNAK PIAS2 BSG STAU1 DVL1 BCCIP HNRNPU ELAVL1 ATP2A2 BICD2 SLC25A3 PDLIM1 TAF9B SMC3 STMN1 EIF3D IRS4 KIF5B PSMA3 RPS5 TRIP11 PRMT5 PGK1 EMD RPL3 IPO7 RTN4 HSP90B1 CLMN RPS18 RPL30 TBL3 GPKOW SETX BRCA1 TOP1 CBX1 ZC3H14 ADCY10 ACOT7 JUP PSMB1 APC PSME3 KHDRBS1 U2AF2 GCN1 RPL22 XPO1 ATP6V0A1 LRG1 PALLD KAT6A RPL18A RAB3GAP2 FUBP3 LDHA DST HSPD1 RPL27 RRM2 TPX2 EBNA1BP2 YEATS2 HSP90AA1 PRPF8 RAB5C RPL8 NEK9 PSMA7 SND1 RPS6 EIF2D DCP1A ZC3H18 SUGP2 PSMD3 PRKDC SMC2 CKB LDHB RANBP2 MCM7 NUCLEOLIN RPL7 LAS1L PSMB5 RPL11 ZC3H4 XRCC5 PRDX1 WARS1 MAGT1 RPS27L MCCC1 STRN4 NPM1 USP47 TCOF1 RPL35 SMU1 RPL9 ARPC3 PEX5 FLII HNRNPA1 RPS16 C2CD5 RPL10A CEP97 PPIA AIMP2 KHSRP SLC25A1 ANXA5 SPTBN1 DPYSL5 PFKP CHORDC1 STAT1 HLCS PTBP1 DHX29 TUBB EMSY RUVBL1 CDK13 DPYSL2 RBM14 ARF3 ANKHD1 RBSN LARP7 BLTP3B CDC42 MTHFD1 SENP5 PRRC2A RPS4X HNRNPF ESD PREX1 FXR2 MAP2K2 ALMS1 SERBP1 RPS15A RAC1 AP3D1 STUB1 VARS1 SRP54 ADSS2 ENO1 GANAB PRDX2 CAP1 PSMD8 EIF3H ATP5PB EBP SF3B3 EIF4ENIF1 PPP6R1 NAT10 NOP2 KPLCE DAD1 MCM4 RHOA MRE11 NARS1 SLC25A5 RAB1B RPS25 SUMO1 NUP214 LARS1 SERPINA1 TUFM PGAM1 GDI2 IPO8 RAB7A SAFB CCT5 LRSAM1 E2F8 RANGAP1 IFT74 NAP1L1 RPRD2 ATG2B GPATCH4 BCAP31 SLC16A1 SEC61B DVL3 FDPS RAPGEF6 ARFGAP1 ERCC5 EIF4A3 TBC1D15 VIM SF3A1 WDR62 ACTN4 RBBP7 SHMT2 TPI1 H1-4 CDC73 CDK1 CHERP PFKL MAGOHB IFT122 TMEM63A NBAS CDR2 EIF3L TRIM28 HSPA1A SART1 HNRNPR DNM2 EDC4 DBNL SF3B2 TIMM50 ATP1B3 TOX4 AHCTF1 HNRNPD PNP ADD1 SEC63 SLC25A11 PC PFKM PSMC2 TBCB HDLBP RRP1B PPP1CA SNRPC GSTT2B LIMD1 NUDC SKA3 NUP153 SURF4 RAB6A RPL21 CD2BP2 CUL1 ATP5MK SERPINA3 GART CSDE1 DNAH11 CEP170 RPL29 SLC25A21 PFKFB2 RPL4 PPP4R3A CHAMP1 PKM IPO9 PTPMT1 AARS1 HACD3 HNRNPK TBC1D4 ACLY PALB2 UBE2N GPATCH1 HAUS6 RPS3 SNRPE CNOT2 LIMA1 UTRN CCT6A EMC1 COPZ1 CCT2 RPS2 L3MBTL3 UBE2M TTC28 SLC25A6 PGD GOT1 BLTP3A KPRP HCFC1 SUPT16H RPL15 TJP2 CCT8 PLEC CTPS1 NOP58 BIRC6 DYNLL1 MYH9 PITPNB HSPA8 AHCY CUL4A HGS SYAP1 ACTR2 CLTC ILKAP STK11IP PRRC2C SPART IGF2BP3 RPL32 H1-2 SSR4 KMT2A PA2G4 CGN RUVBL2 CBR1 RPL28 FXR1 EEF2 PRDX3 AMBP KIF11 PDCD6 EIF3C IARS1 ABCE1 NFRKB TRAP1 ATP1A1 DPP3 HSP90AB1 SNRPD1 RPL14 SART3 HSPA9 DHX15 TOP2A DCP1B ZNF207 STARD9 POLD3 DDOST SFN MYH10 CACYBP RPL23A SYNE2 TLN1 RPL6 DDX6 RBMX SF3B6 DNAJB1 GNA13 NNT PCNP KNL1 BAZ1A HAT1 ANKRD26 CHEK2 RPS3A UBFD1 SPDL1 SETD1A IPO5 DYNC1H1 INA NUFIP2 RBM4 ISOC1 RPS13 SNX5 RPS19 SH3GL1 RANBP1 TNXB PPP2CA UBA1 EPS15 B2M TNRC6B PCBP1 PRCC ESF1 SHROOM3 HPRT1 SSB RPL19 EIF4G3 RPN1 KNOP1 TXNRD1 ARID1B NCOR1 NONO RAN BLMH RPL37A PPIB CYFIP1 TPD52L2 GTF2I MAPRE1 EIF3G DCXR RPL17 LRPPRC PRMT1 RPL13A RPL7A DVL2 PFDN2 CORO1C SFXN1 CNOT1 DDX39B RPA1 RSL1D1 AKAP1 LBR EIF4A1 CRACD EIF3A RCC2 RPSA YWHAE HDAC2 YARS1 CCAR2 AASDHPPT SEC22B RPL18 RBM39 RDX CYB5R3 TSHZ3 PCCA RPL26 RPL24 ERBIN EEF1A1 TARS1 ATP5MG USP54 AP3S1 COX4I1 LARP1 PTPN23 HNRNPH1 SAR1A RPL34 TNRC6A TAB2 APBB1 VDAC1 PSPC1 KDM5C WDR70 PARD3 PSMD4 RPS20 TXNL1 PIH1D1 SQSTM1 SF1 LUC7L3 COG7 HNRNPA0 GPN1 PSMD6 FHL1 SNW1 NOP56 VAPB KIAA1671 ILF2 RPS29 CPNE3 HSPA4 SUGT1 HNRNPL TCERG1 EIF2S3 SALL2 ARFGAP2 RPL35A TTC1 IDH1 H2AZ2 GNAS PHB2 EPS8 CKAP5 PAK2 PFN1 MTOR TKT PDE8A GPI GEMIN5 RPS9 IGF2BP1 ACACA CAPZB TOMM20 CFAP36 VAPA GLO1 PSAT1 YTHDF2 ZNF598 PSMB2 LCP1 MCM3 ILF3 PRPS1 SMCHD1 SFPQ CSE1L EPHA2 PRDX6 REEP5 ATP5F1A MB21D2 NEDD1 NCAPH GAPDH RICTOR FBL RPL12 VCP SIRT2 MED1 RPS11 SNX9 RPL27A RPL5 G6PD ZNF644 ASNS DHX9 CCDC43 CLASP1 TAF9 MYH14 TMX1 EEF1B2 STIP1 RBM17 CCT7 CCT3 NSFL1C BTF3 VDAC2 STRN ESYT1 RIF1 TNPO1 WRNIP1 TENT4B RAB9A FEN1 ARNT ADNP RBBP6 PPIL1 OLA1 BLM XRN2 MAP3K7 ATXN2L COX6C TP53BP2 HNRNPA2B1 MATR3 LRRC59 AGAP3 WAPL DDX42 MACROH2A1 RARS1 SMAP1 RPL13 MAT2A ALDH7A1 CHMP4B TALDO1 SAFB2 TP53 HNRNPA3 SLX4 RNF213 DDX21 USP11 DENND5B

Column: mmc17.xlsx-SAINT_NT_Analysis_RPA4_vs_GFP-HEK293FT_Control_selection; mmc17.xlsx-SAINT_NT_Analysis_RPA4_vs_NLS-HEK293FT_Control_selection
Genes (76): L3MBTL3 CD2AP UBAP2 CD2BP2 AHNAK TBC1D15 RAB3GAP2 NACA TJP1 SF3B2 NONO PSPC1 RBM27 G3BP1 DVL2 TXNL1 NUP214 BICD2 TJP2 VPS51 SART1 NAP1L1 OBI1 AKAP1 CLINT1 TOX4 RPA1 DVL3 RUVBL2 HCFC1 RPA4 SERPINA1 CTTN NUDC ATXN2L HNRNPF CGN PCNP SALL2 APBB1 CNN3 EDC4 BCLAF1 STRN RBSN TP53 TPD52L2 NUCLEOLIN MRE11 MKI67 AHCTF1 HDLBP KNL1 PDLIM1 NUFIP2 NUP50 STAU2 PRKAR2A SUGT1 CHERP BLM PALLD SEC16A THRAP3 STAU1 RBM17 VIM RANBP2 TAF9 AMBP NUP153 GPKOW CSDE1 SKA3 DVL1 IGF2BP1

Column: mmc17.xlsx-SAINT_NT_Analysis_RPA4_vs_NLS-Prey
Genes (732): TCOF1 CCDC22 EIF3L MKI67 TJP1 CBR1 TSHZ3 AIMP2 PSMB5 SPART RSL1D1 SF3B6 TRIP11 LARP1 H2AZ2 RPL15 EBNA1BP2 DCP1B XRCC5 GAPDH SPTBN1 AGTPBP1 DDHD1 PPIA POLR2H TRIM28 PHGDH TARDBP ZC3HAV1 HDLBP AASDHPPT EIF5A EEF1G NOP56 EBP KHDRBS1 PFAS NFRKB CCT4 PRCC PHB2 EIF3G ARFGAP2 SERPINA3 RPL14 ANKHD1 PRC1 CORO1C CISD2 MAGT1 CTTN DCXR PSMB1 MCM7 YWHAB TNXB FSIP2 HSPD1 RBMX RAB6A BCCIP SMC2 OLA1 ERBIN AP3D1 PGAM1 RPL28 PCNP RAC1 CCT2 PDLIM1 PSMA7 NUDC NEDD1 CAP1 PABPC1 SCAF11 GPN1 CROCC ATP5F1A RPS5 NAP1L1 ZC3H18 SFXN1 HLCS H1-4 MYBBP1A KHSRP NUP153 LAS1L HSPA4 ANXA2 TTC1 IGF2BP1 GTF3C5 ADSS2 UBN2 CKAP5 PRMT1 CCT8 SCRIB RAB1B GPATCH1 RPL17 HBS1L PSMA6 RPS29 CDC42 SLC25A3 ZNF592 CYFIP1 PFDN2 PRKAR2A ISOC1 MYH10 DVL3 MTOR DYNLL1 RPL13A UBA1 VARS1 MAP7D3 SALL2 CEP97 RPL12 EMD MMUT UBAP2 MED1 POLI SYNCRIP HSPA4L TCERG1 MATR3 TARS1 CAPZA2 SFPQ PRRC2A RPS11 PRRC2C CENPC ARPC3 U2SURP CYB5R3 EPRS1 VAPA RPS6 HNRNPH1 GOLT1B RPS15A EIF3D SUMO1 ARFGAP1 AMBP AACS KPRP BLM SNRPD1 TLN1 HNRNPL EXOC8 TALDO1 MSH6 PKM MAP1B PPARD FXR1 ARNT SF3A1 RPL32 TOMM20 ILF2 NUP205 CDR2 SEC63 CLIC1 PIGS TBC1D15 EIF4A1 TPX2 EIF3K SSB RPS15 ZNF207 SH3GL1 ALDH7A1 PITPNB RPL37A MCM3 COX6C RPL3 CHORDC1 RPL30 SEC22B CHEK2 TKT C2CD2L RIF1 RAPGEF6 ACACA TMX1 SNRNP200 LARP7 GPI EEF2 ADNP YWHAE ACTR2 TBCB DPYSL5 TXNL1 LDHA YARS1 SYNGAP1 PIAS2 RPL18 JPT1 EEF1B2 CSE1L BLTP1 RPS13 RPL22 IFT46 MCM10 RPL13 SNX2 STRN3 RPRD2 ELAVL1 FXR2 LDHB DVL2 SF1 ADAR GPRIN3 HPRT1 RAF1 TCP1 DDX6 RBM10 APEX1 RPS24 MAP2K2 STRN4 SLC25A11 SERPINA1 PSMA4 NOL8 U2AF2 BLMH ALDOC RPL5 ABCE1 AHCTF1 RAB14 AFDN ASNS CLINT1 CNN3 TP53 LCP1 PHB1 MDN1 PSME3 PARD3 PPIB CTPS1 TPI1 STAU2 RPA4 CACYBP RBBP7 FBL PCCA ATG2B DSP YWHAZ ACLY NME1-NME2 FLNA EIF4G1 RBM14 RPA1 WAPL XRCC6 TNRC6A PPP1CC SETD1A SHMT2 ESYT1 NMT1 PDCD6 NOP58 EIF3C RBM25 LUC7L3 RBM39 RAB7A SLC25A1 RPS18 DHX15 RPL8 RPL27 ATP5MF-PTCD1 PFKP DBNL SUGP2 DDX39B TNPO1 TMOD3 HAUS6 UBE2M CDK13 NARS1 IRS4 GDI2 ERCC5 CAND1 SUPT20H MAT2A VCP SNRPA KAT6A PSMD3 VIM STRN LRRC59 GNA11 RPL27A RARS1 HSP90AB1 PSMB3 CGN MTHFD1 BTF3 GANAB NUFIP2 CKB SMCHD1 POLR2B IPO7 NSFL1C VDAC3 NHSL2 TRAP1 NASP CCT3 TARS2 KARS1 MB21D2 PRMT5 AHCY RPL23A PTBP1 ARF4 IFT74 NEK9 TOP1 CWF19L2 ZNF605 ILF3 SMAP1 SPTAN1 RPL24 GTF2I OBI1 SLC25A6 RBM17 SLTM ABI1 ATP1B3 NCOR1 VDAC1 ZC3H4 XPO1 HNRNPU SURF4 ZC3H14 RPL36 EIF3A PC KIF11 RPS25 IPO9 PSMD8 ERCC6L SNX9 YTHDF2 NUP214 DDX42 BRCA1 RIPOR2 CHAMP1 SNW1 NUCLEOLIN TIMM50 NSUN4 HDAC2 PAK2 CD2AP NAA15 RACK1 EEF1A1 RPL4 STUB1 ATRX BCLAF1 ATIC MSN HNRNPK RBBP4 HNRNPA1 NOP2 EPB41L2 ARF3 DVL1 COX4I1 FASN JUP ATP5PB WDR70 SNRPB HNRNPM PSMB2 RBSN RPS10 DRG1 CHERP HNRNPA0 VAPB DCP1A GSK3A ERMP1 NUDT21 REEP5 PSMD6 PA2G4 SENP5 NONO WBP11 PGD MDH2 TP53BP2 RPL29 BIRC6 H4C1 CUL1 UBE2N NUP50 RPL26 CHMP4B DDX17 ATP5F1E RUVBL1 PSAT1 NDUFB6 G3BP1 ILKAP PSMC2 TMEM63A KMT2D UTRN RANBP2 USP54 MIF EIF4A3 AKR1A1 EDC4 YWHAQ PRKDC PRDX1 MCCC1 RAN PSPC1 PSMA3 PPP1CA GNAS MSH3 DHX9 TPD52L2 LRPPRC EPS15 MAPRE1 RBM4 MACROH2A1 TAGLN2 RPL6 XRN2 GPATCH4 HNRNPF GEMIN5 TOX4 DPYSL2 SLX4 RANGAP1 UBFD1 DDOST WDR62 DNM2 SART1 EMSY FUBP3 RUVBL2 ATXN2L SEC24C GATAD2B IGF2BP2 RPN1 IFIT5 WARS1 RPSA ATP2A2 SF3B3 RHOA HCFC1 BAZ1A FEN1 SUPT5H CEP170 SNRPD3 HSPA8 CCT6A SAFB ENO1 IPO5 ZNF536 ESF1 SUGT1 HACD3 CD2BP2 TOP2A RPS20 STIP1 RPS27 CPNE3 SKA3 RCC2 PNP CMBL SAR1A TUFM NCAPH BLTP3A BCAP31 PPIL1 NPM1 FANCI TENT4B RPL31 MYH14 GART CNOT1 TMPO ZNF598 LIN54 CCAR2 ZMPSTE24 RAB5C AHNAK H1-2 CLTC IK DPP3 EEF1E1 RPLP0 RPL35 ECI1 GLO1 SAFB2 RPL7 SF3B2 RPS3 FDPS DDX21 PRDX3 PAICS ALDOA THRAP3 VAT1 BLVRA CCT5 DHX29 PGK1 APC ECH1 DNAJB1 STAU1 BSG SNRPC RPS9 RBM27 TJP2 KIAA1671 AP3S1 SYAP1 RPS4X TRRAP SMU1 SF3B1 LIMD1 SLC25A5 SQSTM1 SLC25A21 FBLL1 SUPT16H MND1 RICTOR RPS8 DARS1 RPL18A ACTN4 NAT10 ANXA5 SPDL1 BICD2 DAD1 MARK2 AAR2 IARS1 KNOP1 ACOT7 GOT1 EIF3F AARS1 LBR VDAC2 L3MBTL3 EIF4ENIF1 SF3A3 SFN ZNF644 GCN1 RAB3GAP2 RPL21 TXNRD1 GNA13 TAF9 CBX1 HAT1 PRMT7 GNPDA1 FHL1 MYH9 SSR4 RPL10A ATP1A1 KNL1 PFN1 SDE2 HSP90AA1 VPS51 IPO8 RPS19 RPS16 PCBP1 PRDX2 CSDE1 RPS23 AKAP1 SEC16A HNRNPR RPL34 TAF9B SNRPE SND1 ATP5MG SRBD1 NAE1 TUBB PRDX6 ATP2B1 EIF4G2 TAB2 PREX1 SRP54 KIAA0319L DYNC1H1 IGF2BP3 PSMD4 MRE11 HSP90B1 RPS2 MAPRE2 YEATS2 SLC16A1 CLMN HNRNPA2B1 USP11 DDX5 PARP1 SERBP1 COPZ1 PALLD NACA PPP2CA RPL35A HNRNPC RPL11 PPP4R3A ZNF587B LIMA1 RPL9 CCT7 WRNIP1 MCM4 GPKOW EMC1 BCR MDH1 CDK1 APBB1 PRPF8 RPL19 PPP6R1 HNRNPD PDCD5 GOT2 ABCF1 AGAP3 EIF3H EIF2S3 ATP5MK HSPA1A CNOT2 STMN1 POLD3 PRPS1 RANBP1 HNRNPA3 EPHA2 SEC61B PTPN23

Column: mmc17.xlsx-SAINT_NT_Analysis_RPA4_vs_NLS-PreyGene
Genes (731): TNXB GART SETD1A H2AZ2 KIF11 SLC25A11 USP54 WDR70 SF3A3 CHERP SFN PRMT7 SENP5 CLMN SLC25A1 SUMO1 EIF4A1 PHB1 PALLD EPS15 MCCC1 CNN3 JPT1 RPS15A EEF1A1 HSPA1A CAPZA2 CGN RPRD2 PGAM1 DDX42 RANGAP1 SAFB2 DBNL APC ATP5MK UTRN RPLP0 PRKAR2A TENT4B KMT2D LDHB RBBP7 KPRP USP11 TLN1 EIF2S3 PFKP EEF2 ILKAP CCT8 IPO8 ACLY KIAA0319L ERCC6L SYNCRIP NUP153 COPZ1 SF3A1 AIMP2 HNRNPL RPL14 TJP2 PRCC MCM7 RICTOR MSH3 RPL29 RPS20 TKT HNRNPK PRMT1 PSMB5 RAN DVL2 SMU1 SNRPD1 DHX29 EMSY DPYSL2 MARK2 ILF3 TPI1 DDHD1 PSMA3 ESF1 PSPC1 STAU2 DDOST ACOT7 CUL1 RPL22 MDH1 MYH14 RPS5 SF3B2 GPRIN3 GATAD2B RPS29 NARS1 SEC63 PSMB1 GOT1 RPS4X PSMD3 RAF1 PRDX6 DPP3 MATR3 RPS16 HDAC2 EPB41L2 KNL1 GTF2I CEP170 AHNAK UBE2N STIP1 RPS13 BRCA1 DHX15 ATIC FUBP3 DDX5 PRPS1 HNRNPF CCT3 BTF3 YEATS2 CROCC YARS1 GOLT1B SMAP1 EDC4 BAZ1A NUP214 EIF3H RPL31 PRC1 PFN1 NAP1L1 CSDE1 NOP56 EIF4ENIF1 PPP1CC MRE11 ATP5PB KHDRBS1 CACYBP HBS1L L3MBTL3 DDX6 AKR1A1 HNRNPR PPP1CA GNPDA1 RPL34 SMCHD1 NUDT21 SERPINA3 SYNGAP1 CMBL U2SURP RPA4 ACTR2 LRPPRC DVL3 UBA1 SMC2 ATG2B SNRPE NONO CKB LUC7L3 TBCB PCNP RUVBL2 JUP PSMD8 NCOR1 MAP1B SNRNP200 DSP GNAS LARP1 ECI1 GANAB FXR2 RIPOR2 SEC24C STMN1 RAB5C FASN MDN1 COX6C AACS HCFC1 TP53 UBE2M MTOR AMBP MIF CLINT1 RPL4 C2CD2L PSMD4 HNRNPA3 HSP90AA1 DDX17 IK NUP50 HSPA4 SNRPB CLIC1 TRRAP COX4I1 SNW1 IFIT5 TAF9B PPP4R3A VAPA IGF2BP1 RPL7 IGF2BP2 IFT74 YWHAZ HAUS6 CEP97 PSMD6 SLC25A6 EEF1B2 CWF19L2 SKA3 CCT7 IPO5 PRPF8 TNRC6A ISOC1 ATP2B1 PDCD5 CORO1C ATP5F1E TARS1 TPX2 NSUN4 PFDN2 RARS1 RPL35 RIF1 MCM10 ELAVL1 YTHDF2 SAFB RANBP2 PITPNB WRNIP1 EIF4G1 STRN3 RPL27A SND1 NUCLEOLIN ARFGAP2 TJP1 SLC16A1 TBC1D15 TSHZ3 UBAP2 DAD1 PDLIM1 RPL30 ENO1 RPL37A TRIP11 ADNP HLCS SERPINA1 HSP90B1 EIF4G2 BLTP3A SEC22B ADSS2 CDC42 ANXA2 ZC3H18 TTC1 DRG1 ABCE1 YWHAB BLVRA RPL19 YWHAE ABCF1 POLR2H CNOT1 EMC1 DYNLL1 VAT1 AGAP3 SQSTM1 RSL1D1 RUVBL1 MYBBP1A NOP58 PCCA CHEK2 PPP2CA PSMB2 RPS25 GPI HSPD1 DNAJB1 SUPT20H H1-4 PSMA7 AHCY GNA13 ILF2 PA2G4 TUBB ZNF592 RPL9 RHOA TCERG1 CCDC22 SNRPD3 SNRPA SF1 SALL2 VIM ERBIN BLMH SERBP1 TOMM20 SLX4 TIMM50 PFAS SUGP2 ERCC5 RPS15 CLTC NPM1 LRRC59 EBP ZC3HAV1 AHCTF1 PSME3 AKAP1 PPIA PSAT1 POLD3 UBN2 PRRC2C TPD52L2 TCOF1 AAR2 TALDO1 VDAC1 PCBP1 POLI RPL18 WDR62 RPS24 NEDD1 ATP5MG RAB7A FLNA SSB EIF3L RPS19 CTTN XRCC5 RBM17 CPNE3 RPS8 VAPB XRCC6 NASP PTPN23 ATXN2L NAA15 ATP1B3 RPA1 RPS3 MYH9 NHSL2 HNRNPC GOT2 ARF4 SLC25A3 RPL18A VCP KIAA1671 EIF3A TNPO1 TUFM RBM39 HPRT1 HSPA8 TMEM63A POLR2B ERMP1 ATRX GPATCH4 EMD VDAC3 IRS4 TOP1 EPRS1 EIF4G3 MACROH2A1 RPL11 SART1 PSMB3 ECH1 MED1 GPN1 RPL8 NUFIP2 BIRC6 ZC3H14 HSP90AB1 RPL12 MAT2A EIF3C LIMD1 HACD3 PRDX3 APEX1 RPS6 ALDOC LBR SFPQ CCT2 RBM10 MAP2K2 STAU1 FHL1 CBX1 GPATCH1 CDK13 CAND1 CENPC HNRNPH1 CD2AP MB21D2 PSMA6 RPL24 PSMA4 CYB5R3 ZNF207 RPS23 PHB2 SF3B6 LAS1L CDK1 ZMPSTE24 FXR1 SLTM MCM4 VARS1 MKI67 TARDBP MSN BCLAF1 BCCIP RAB3GAP2 CCT6A PGD PRDX2 TRAP1 LDHA RPL27 RAB6A DCP1B STRN NMT1 EEF1G EBNA1BP2 AP3S1 DCXR AP3D1 FBL ADAR RBM27 SCAF11 PPARD TXNL1 ARFGAP1 ARF3 WARS1 EIF3D OLA1 VPS51 RPS18 RPL15 ATP1A1 RPL3 RBBP4 MTHFD1 LIMA1 PAK2 IFT46 RPSA ESYT1 XRN2 PRDX1 HSPA4L CHMP4B PNP DDX39B SNX9 IARS1 STRN4 PPIL1 KARS1 TAF9 IPO9 FBLL1 RCC2 RBMX HNRNPA1 BLM HNRNPU BICD2 SDE2 AGTPBP1 MYH10 RAB14 PABPC1 GDI2 UBFD1 RPS10 RAB1B LARP7 ALDH7A1 RPL28 RPL10A RAC1 RBM14 TCP1 SUGT1 GSK3A SYAP1 NUP205 MSH6 CISD2 RPL13 SNX2 SH3GL1 PC SF3B1 DNM2 YWHAQ EIF5A SPART MMUT CKAP5 EEF1E1 PDCD6 DDX21 TXNRD1 ARNT RBSN DYNC1H1 RPL36 HNRNPA2B1 MAGT1 LIN54 CCT5 TOP2A HNRNPM THRAP3 SLC25A5 HDLBP RPS2 HNRNPD ACTN4 ALDOA NAT10 DVL1 PIAS2 RAPGEF6 SSR4 SRP54 ZC3H4 NACA TARS2 G3BP1 RPL17 GNA11 RANBP1 DARS1 TAGLN2 SURF4 ZNF605 ABI1 RPL32 PRMT5 EIF3K ZNF536 KNOP1 ZNF598 STUB1 BLTP1 EIF4A3 LCP1 ZNF587B HNRNPA0 SPTBN1 PREX1 MAPRE2 KHSRP SF3B3 PPIB PKM PAICS MCM3 NOP2 APBB1 RBM25 WBP11 BCR GPKOW H4C1 AARS1 SAR1A NUDC ANKHD1 RBM4 CCAR2 DPYSL5 EIF3G RPL23A U2AF2 GCN1 NEK9 ASNS SCRIB TMPO GEMIN5 CTPS1 DCP1A PSMC2 RPL13A ZNF644 NCAPH IGF2BP3 CBR1 NAE1 RPL5 TRIM28 RPL6 SLC25A21 SHMT2 CSE1L AASDHPPT HAT1 SUPT16H ARPC3 MDH2 CD2BP2 PTBP1 RPS27 RPL26 RPS11 IPO7 CHORDC1 SNRPC SUPT5H SPTAN1 PPP6R1 MAP7D3 AFDN REEP5 XPO1 RACK1 NDUFB6 FEN1 TMX1 SEC61B PARP1 NOL8 ATP5F1A RPN1 H1-2 PGK1 KAT6A CAP1 PIGS CHAMP1 ACACA WAPL ATP2A2 SRBD1 FANCI SPDL1 NFRKB DHX9 TOX4 TP53BP2 CDR2 NSFL1C SEC16A CCT4 GAPDH TAB2 VDAC2 PHGDH FSIP2 EXOC8 GLO1 PRRC2A BCAP31 BSG RPL35A EPHA2 GTF3C5 RPS9 EIF3F MAPRE1 SFXN1 CYFIP1 PARD3 CNOT2 TMOD3 MND1 FDPS ANXA5 PRKDC RPL21 OBI1

Column: mmc17.xlsx-PROSTAR_RPA4_HU_filter_Log2FC-Protein_Name
Genes (738): TSHZ3 DSP SEC61B RPL4 G3BP1 VDAC2 REEP5 RPS18 PDCD5 RPS20 RAB3GAP2 MED1 VIM SFXN1 LARP7 MDH1 RPL37A BCAP31 PSMA3 EMC1 SNRPD3 SLTM EDC4 LAS1L EIF3A MCM7 SART1 RTRAF RAB1B TRIM28 CHORDC1 EPRS1 PC U2AF2 SPART ATG2B SDE2 CBX1 HNRNPC EPHA2 H1-2 RPL7 PAICS ADSS2 MAT2A TMEM63A ABCF1 TKT EPS15 AMBP MRE11 SNX2 ARPC3 PARP1 NOP56 NPM1 RPL31 CLIC1 RAB14 TRMT5 IFIT5 HAT1 ZNF207 VAPB VPS51 PTPN23 NCAPH STRN3 HSP90B1 RPL13 PRRC2A FXR1 PSMB3 XRCC5 PFN1 LARP1 ECH1 PRDX3 UBN2 TENT4B RPL3 DDX6 GOT1 FBL PPP1CA IK ZC3H4 LDHA SNRPA DPYSL2 ENO1 MYH9 YARS1 TOP2A RPS8 LYAR HLCS TUFM ERCC6L PCBP1 TAB2 CCDC22 PFDN2 DDX39B SQSTM1 RPL35 HSP90AA1 SAFB PCYOX1 CSDE1 GNA11 RPS2 PRPF8 ANKHD1 GSK3A TPX2 IFT46 IQGAP1 SERBP1 KHSRP RAD54B RPS5 PRKAR2A GOT2 MAP2K2 NAA15 RAD50 CCT3 PSME3 SLX4 RBM17 CORO1C HNRNPM TAGLN2 COX6C SETD1A CDC42 SLC25A3 DDHD1 ATRX HNRNPL CD2AP PRDX6 PAK2 DARS1 STRN4 RUVBL2 AACS IGF2BP2 GTF3C5 PRPS1 EIF3L OLA1 ADAR EBNA1BP2 RPS13 SNX9 SEC22B PDCD6 TIMM50 LDHB FBLL1 ATP5MK GNAS PRMT5 MCM3 CSE1L DDX21 GEMIN5 BAZ1A RAF1 RPL29 PSMD8 APEX1 ESF1 SRP54 PSMD4 BCORL1 SPTBN5 DBNL PALLD MYH10 AAR2 ACTR2 ZC3H18 PSMD3 NAE1 ACLY CFAP91 CYFIP1 RPL10A BLVRA SCRIB SLC16A1 PSMB2 CPNE3 NUP50 AASDHPPT COX4I1 RPL32 ADNP MAP1B RPL12 CCT2 IGF2BP3 ATXN2L ATP2B1 RACK1 POLD3 CEP170 STMN1 LIN54 CENPC LRPPRC UBE2M BTF3 PHB2 RPL36 EEF1B2 TP53 ZNF644 WDCP TXNL1 CGN ILF3 CCT4 DCP1B TCOF1 KMT2D RPS9 RPL18 RPL23A BIRC6 RPL11 SNRPE TMOD3 ABCE1 GPI RPL26 NSFL1C CD2BP2 HACD3 XRCC6 PIAS2 DHX15 IARS1 GPN1 FANCI MCM4 ARFGAP2 MCMBP AHCTF1 GLO1 RPL14 NMT1 ZNF587B SEC16A RPL21 EIF4A3 ANXA5 FSIP2 DCXR SAR1A HDLBP CACYBP GTF2I MIF XRN2 JPT1 CISD2 SF3B2 ANAPC7 RPS27 CAND1 RPL6 MYH14 CNOT2 RUVBL1 RPS24 RBM4 KIAA1671 MTHFD1 TOMM20 TARS1 SMAP1 DVL2 AP3D1 ACTN4 TAF9 POLR2B DAD1 RBM10 PPIA FDPS CCT6A TRAP1 SND1 DCP1A EIF3G PRDX1 STAU1 LUC7L3 POLI WDR70 H4C1 HNRNPA2B1 TXNRD1 PARD3 WAPL PITPNB NUFIP2 ATP2A2 CYB5R3 CTH RPRD2 IPO9 HSPA4 NUCLEOLIN PRDX2 PPP4R3A THRAP3 GOLT1B BCR KNOP1 PPP2R5E NUDC NARS1 GAPDH PFKP VAPA BSG SH3GL1 GCN1 TARS2 SPDL1 RPL35A H1-4 RBM39 RCC2 NUP214 SNRPD1 CTPS1 NEDD1 SCAF11 HBS1L CUL4A PDS5A ATP1A1 SF1 TTC1 TMX1 EIF4G1 VCP BLMH EXOC8 STAU2 SPTBN1 ATP1B3 RPS25 NCOR1 NAP1L1 NHSL2 LBR CCT5 HSPD1 ZNF592 FASN RARS1 GATAD2B TALDO1 RBBP4 AHNAK AHCY XPO1 BLTP3A NSUN4 TMPO SUPT16H KARS1 SF3B3 RPS15A TJP2 PPIL1 EBP UBAP2 SF3A1 AIMP2 CLMN PPARD CHAMP1 EEF1G HADHA SFN ASNS PSMD6 EIF3H PIGS SRBD1 PRMT7 PDLIM1 CHMP4B PRRC2C SMC2 KIF11 PRC1 SUPT20H RPL27 RPL18A RPA1 RPL24 WARS1 HNRNPR RIPOR2 RANGAP1 MYBBP1A L3MBTL3 VARS1 KANSL3 PHB1 NDUFB4 PSMA6 RPL28 YWHAB EIF3K NAT10 RPSA MSH3 NACA MDH2 RAB7A DDX54 PSMA7 SNRNP200 SPTAN1 TRRAP RPS11 DDX17 USP11 NKTR YTHDF2 RBM27 ABI1 FLNA ZNF536 HNRNPF ESYT1 HNRNPU ZNF598 ERBIN USP54 ZMPSTE24 GPKOW APOBEC3C MCCC1 CWF19L2 VAT1 FXR2 WDR62 CBR1 CLINT1 KIAA0319L PPP6R1 RPS3 PRKDC RPL5 SUPT5H EIF4A1 HSPA4L VDAC1 TCERG1 MAPRE1 COPZ1 PSME1 ARFGAP1 UBE2N SHMT2 PSMB5 LIMD1 IPO8 RANBP1 PSMC2 PPP1CC CMBL TJP1 SFPQ DPP3 MATR3 DHX9 ALDH7A1 PGD RPS29 RBBP7 TCP1 CAP1 MSN TRIR CDR2 USP47 SAFB2 TUBB RBMX MKI67 HSP90AB1 ATP5PB PRMT1 BLM TBC1D15 ATIC STEEP1 CAPZA2 APC PHGDH SNW1 RIF1 ALDOA HSPA5 RPL8 IPO5 DDX5 JUP SLC25A11 CCAR2 ATP5MG DRG1 ALDOC PA2G4 HACL2 ERMP1 NOL8 OGDH EPB41L2 CLTC BLTP1 TBCB NASP AP3S1 ARNT RANBP2 UBA1 EIF4G2 RPS15 PSAT1 GPATCH4 DVL3 KPRP PTBP1 EIF3D C8orf33 PLCG1 SMCHD1 PRCC TPI1 CDK13 U2SURP NDUFB6 YEATS2 FHL1 IRS4 MAPRE2 CROCC TNPO1 HNRNPA0 HSPA8 RPS4X PNP HDAC2 AGAP3 SEC63 EMD MB21D2 PREX1 DYNLL1 KNL1 SF3B1 SUMO1 RPS6 LCP1 YWHAE NOP2 MND1 PCCA CUL1 SENP5 RICTOR ALG1 APBB1 TLN1 RPN1 GPRIN3 AKR1A1 HNRNPA3 EEF2 CCT7 PPIB PABPC1 HNRNPH1 SF3B6 BCCIP CTTN TNXB MARK2 PSPC1 EIF3F RPS19 VDAC3 RPL27A HCFC1 WBP11 CKB ELAVL1 RPS16 GANAB OBI1 SURF4 SSB DHX29 RPA4 RAPGEF6 AFDN MDN1 HNRNPK NUDT21 SLC25A6 NFRKB C2CD2L RPL34 RPL19 NOP53 RAN MACROH2A1 TRIP11 HNRNPD YWHAQ PSMB1 BCLAF1 ATP5F1A DDX42 DNM2 SSR4 SMU1 PGK1 PCNP BICD2 GPATCH1 EIF4ENIF1 SYNGAP1 SLC25A21 FUBP3 GNA13 FEN1 IGF2BP1 MAP7D3 ARF4 SYAP1 DDOST AARS1 SEC24C POLR2H RSL1D1 NOP58 KHDRBS1 RBSN NUP153 ISOC1 SUGT1 RPL22 GNPDA1 ZNF605 DNAJB1 SALL2 AGTPBP1 YWHAZ SUGP2 TNRC6A RPL15 CCT8 SERPINA3 MAGT1 MCM10 NUP205 CNN3 SF3A3 CEP97 TP53BP2 IFT74 BRCA1 LRRC59 CNOT1 SERPINA1 PSMA4 SLC25A5 SNRPC CHEK2 SLC25A1 RPL9 ACACA ZC3H14 RBM25 PKM CKAP5 UTRN MMUT MTOR HPRT1 STRN RAB5C DPYSL5 IPO7 WRNIP1 HAUS6 RHOA MSH6 ILF2 LIMA1 NEK9 SKA3 ACOT7 TOX4 CRKL AKAP1 GDI2 TPD52L2 RPL30 STUB1 RPS23 DYNC1H1 SYNCRIP GART ZC3HAV1 TOP1 NONO TAF9B PFAS RBM14 UBFD1 STIP1 CHERP PGAM1

Column: mmc17.xlsx-PROSTAR_RPA4_HU_Outlier_list-Protein_Name
Genes (13): EPHA2 CEP97 IFT74 PSMA3 EPS15 APC STRN3 SENP5 POLR2H TNRC6A SPTBN5 ERBIN SCRIB
